Gene lists read by software from the paper's tables and supplementary files (Rummagene). Names were converted to human gene symbols, whatever the organism studied; row order is not kept.

Genes (6): TACC3, MAPK8, MAPK14, IGF1R, CASP3, TP53
Column: Table2.xlsx-Sheet1-Unnamed_29

Paper: PMC12491174 (part 3 of 3)
